Source: Rummagene, which extracts columns of genes from supplementary tables. Genes are given as human symbols even where the study used another organism, and not in the table's order.

Genes (51): AFAP1L2 ANXA1 C3 CCL11 CCL17 CCL2 CCL20 CCL22 CCL3L1 CCL4 CCR1 CD14 CD40 CSF2 CSF3 CTLA4 CXCL10 CXCL13 CXCL2 CXCL8 ELF3 FAS FASLG IL10 IL12B IL13 IL18 IL19 IL1A IL20 IL23A IL27 IL2RA IL6 IL7 LIF LIPA LTB NFKB2 NFKBIZ OSM PNP PTGS2 REL RELB THBS1 TLR2 TLR3 TNFAIP3 TNFSF15 TNFSF8
Column: sj-xlsx-7-ini-10.1177_1753425920983869.xlsx-Sheet1-Unnamed_1
Caption: sj-xlsx-7-ini-10.1177_1753425920983869 - Supplemental material for Construction and analysis for dys-regulated lncRNAs and mRNAs in LPS-induced porcine PBMCs  Click here for additional data file

Genes (929): A2M A4GALT AASS ABCC1 ABHD17C ABHD3 ABHD4 ABL2 ABTB3 ACOD1 ACOT4 ACSL1 ACSL3 ACSL4 ACTA2 ACTR3B ACVR1B ADA ADAM28 ADAMTS1 ADAP1 ADAP2 ADCY4 ADCY9 ADCYAP1R1 ADGRE1 ADGRG3 AEN AFAP1L2 AFF4 AGER AGR2 AKR7A2 ALDH7A1 ALOX15 ALOX15B AMPD3 AMZ2 ANG ANKRD13A ANKRD33B ANO9 ANXA1 ANXA4 ANXA9 AOAH AOPEP APOBEC2 APOE APPL1 ARAP3 AREG ARFGEF3 ARG1 ARHGAP15 ARHGAP22 ARHGAP25 ARHGEF10L ARHGEF2 ARHGEF40 ARK2N ARL5B ARMCX6 ARMH1 ARNT2 ARRDC4 ARSG ATG13 ATG7 ATP13A3 ATP1A2 ATP1B1 ATP8B4 ATRX ATXN2L AXL AZIN2 B4GALT1 BACH1 BATF BATF3 BAZ2A BCAS3 BCL3 BDP1 BEST1 BHLHE40 BICC1 BIRC3 BMF BMP1 BRAT1 BRCC3 BRWD1 BST2 BTD BTF3 BTG3 C2 C3 C5orf24 CA13 CA7 CADM1 CALHM6 CALY CAMK4 CAMKK2 CASP4 CASTOR1 CCDC110 CCDC146 CCDC60 CCDC69 CCDC81 CCL11 CCL17 CCL2 CCL20 CCL22 CCL3L1 CCL4 CCM2 CCND2 CCNL2 CCP110 CCR1 CCR2 CCR3 CD101 CD14 CD200R1 CD207 CD300LF CD40 CD69 CD83 CD8A CD8B CDA CDC42BPA CDC50B CDCP1 CDK6 CDS1 CEBPA CEBPB CECR2 CEMIP CENPN CFAP20DC CFI CGA CH25H CHD3 CHGB CHI3L2 CHPT1 CHST3 CIITA CIMAP2 CLDN1 CLEC2B CLEC7A CLTC CLU CMKLR1 CMTM8 CNOT4 CNTFR COL14A1 COL16A1 COPS7B COQ8A CORO1A COXFA4L3 CPNE3 CRCP CRLS1 CROCC CRYBG3 CSF1 CSF1R CSF2 CSF3 CSF3R CSPP1 CTBP1 CTLA4 CTSD CTSL CTSZ CXCL10 CXCL13 CXCL14 CXCL16 CXCL2 CXCL8 CYB561A3 CYP1A1 DAPK1 DCSTAMP DCUN1D3 DDX5 DENND1A DENND2D DENND5A DENND5B DEPP1 DGCR2 DHDDS DHTKD1 DHX30 DLGAP4 DLL4 DMTN DMXL2 DNAH2 DNAH3 DNAJB2 DNAJB5 DNER DOCK10 DOP1B DPY19L4 DRC3 DSE DST DTNA DTX4 DUSP5 DUSP6 DZIP3 EBI3 ECD ECE1 ECPAS EDAR EDN1 EDNRB EEPD1 EFCAB14 EFNA2 EGFL7 EGR1 EGR2 EHF EIF2B4 EIF4G1 ELF3 EMP1 ENTPD5 EPB41L3 EPB41L4B EPHX2 EPOP EPX ERAP1 EREG ERLEC1 ERO1A ETFA ETS2 ETV3 ETV3L ETV6 ETV7 F3 FABP6 FAM111A FAM149A FAM91A1 FARS2 FARSA FAS FASLG FBLIM1 FBP1 FBXL12 FBXO22 FBXO43 FBXO44 FBXW7 FCER1A FCHO2 FCHSD2 FFAR2 FGB FGD5 FGF16 FGFR3 FGFRL1 FJX1 FLRT2 FLVCR2 FLYWCH2 FMN1 FN1 FOCAD FOLR1 FOXS1 FRMPD1 FRRS1 FSCN1 FTSJ3 FUBP3 FUNDC1 FURIN FYCO1 G0S2 GATA6 GATB GBP2 GDE1 GJB2 GJB3 GK5 GLS GMEB1 GMEB2 GNAO1 GNAT3 GOPC GPC2 GPR171 GPR31 GPR34 GPR4 GPR84 GRIPAP1 GRK6 GRM2 GRN GTPBP2 HAGHL HAVCR2 HBEGF HCK HDLBP HECTD4 HELQ HEXB HIP1 HIPK1 HIPK3 HLA-DOB HLX HMBOX1 HOMER2 HPCA HPS4 HTD2 HTR7 HTRA3 HYCC2 ICAM1 IDO1 IDO2 IER3 IFIT1 IFIT5 IGF1 IGFN1 IGSF10 IGSF8 IKBKG IKZF2 IKZF4 IL10 IL10RB IL12B IL13 IL17RB IL17REL IL18 IL18BP IL19 IL1A IL1R1 IL1R2 IL1RAP IL20 IL23A IL27 IL2RA IL33 IL4I1 IL4R IL6 IL7 INAVA INHBA INPP5B INTS13 INTS9 INTU IQCH IQGAP3 IRAK3 IRF1 IRF2 IRF4 ISG20 ISYNA1 ITCH ITGA3 ITGA7 ITGB5 JAKMIP1 JARID2 KANK2 KCNE3 KCNJ15 KCNK13 KCTD15 KIRREL1 KITLG KLC4 KLF5 KLHL27 KLHL32 KLHL38 KLRF1 KLRK1 KRT23 KTN1 LAMB1 LCORL LDHA LDLRAD3 LGALS3BP LIF LIMK2 LIMS1 LIPA LIPG LMAN2L LMBR1L LONRF1 LRATD1 LRG1 LRP1 LRP4 LRRC32 LRRC4B LRRC70 LRRC73 LRRIQ3 LTB LTBP4 LTBR LYZ MACC1 MAFF MAGI3 MAMDC2 MAOA MAP3K4 MAP3K8 MARCKS MARCO MARK2 MAT2A MATK MB21D2 MBD1 MCEMP1 MCF2L MCTP2 MCU MDM2 MED14 MED16 MEF2A MEFV MERTK METAP1D METTL1 METTL3 MFSD2A MGAT5B MGP MGRN1 MICAL3 MIER1 MIF4GD MIGA1 MILR1 MINK1 MIOS MLKL MMP12 MMP14 MMP15 MMP9 MMS19 MOGS MON2 MRAS MRC2 MREG MS4A2 MS4A7 MSC MSL3 MSR1 MSRB3 MTHFD1L MTM1 MTMR11 MTMR8 MXD1 MYCBP2 MYCL MYLK MYO19 MYO1A MYO7A MYOF NAA25 NAAA NCDN NCOA2 NDEL1 NDRG2 NEK6 NFAT5 NFATC1 NFATC2IP NFKB2 NFKBIA NFKBIZ NFYC NIBAN1 NIT1 NKTR NLRC5 NLRP12 NMRK2 NOD2 NPHP3 NR3C1 NR4A3 NRG1 NRP2 NSF NT5DC2 NT5DC4 NTRK1 NUAK1 NUP205 NUP58 NUPR1 NYAP2 OCSTAMP ODF2L OLFM1 OLR1 OPRK1 OR10C1 OSBPL3 OSBPL9 OSCAR OSGIN1 OSM OXR1 P2RX1 P2RY12 PADI2 PALD1 PALM2AKAP2 PANX1 PAPSS2 PARP14 PARP6 PARP8 PARS2 PBX3 PCDH1 PCDH18 PCID2 PDGFA PDGFB PDLIM7 PDXDC1 PDXK PECAM1 PEX1 PFKFB2 PGAP2 PGGT1B PGM2 PHKA1 PICALM PID1 PIGP PIM2 PIPOX PITPNM2 PKIB PKM PLA2G2D PLA2G2F PLAC9 PLAGL2 PLAUR PLCD1 PLEC PLEK PLEKHA5 PLEKHM3 PLK2 PLXDC2 PLXNA1 PLXNA4 PMP22 PNKD PNP POLA2 PPARD PPCDC PPIL2 PPP1R1B PPP1R3B PPP3CC PRDM1 PRICKLE2 PRKCQ PRKCSH PRKDC PRM1 PRMT7 PRR14L PRR16 PRRG4 PSAP PSD3 PSMB10 PTCD3 PTCH1 PTGES PTGS2 PTPN23 PTPRK PTPRS PURG PUS7L PVR RAB7B RABGAP1L RACGAP1 RAD17 RAMP1 RAMP2 RAP1GAP2 RAP2C RAPGEF2 RASSF1 RASSF4 RASSF8 RASSF9 RCN1 REL RELB RENBP REST RETN REV3L RGS10 RGS12 RGS16 RHOT1 RMND5B RNF123 RNF128 RNF145 RNF146 RNF157 RNF182 RNF183 RNF19B RNF20 RPAP3 RPGRIP1 RPS6KA2 RPS6KA5 RUBCNL S100A12 S100A13 S100A6 S100A8 S100A9 SAMSN1 SASH1 SBNO2 SCARB2 SCD5 SCFD1 SDC2 SDC3 SDF4 SEC22A SEC61A2 SECISBP2 SEMA3C SEMA4B SEMA4D SEMA6C SENP2 SENP5 SENP6 SEPTIN11 SERPINB2 SERPING1 SFXN1 SFXN2 SGK1 SH2D1B SH2D6 SH3PXD2B SH3RF3 SHCBP1L SHISA4 SIDT2 SINHCAF SKAP1 SLAIN1 SLAMF7 SLC10A6 SLC16A6 SLC18A1 SLC22A3 SLC22A7 SLC29A1 SLC2A5 SLC2A6 SLC30A4 SLC36A2 SLC37A2 SLC39A10 SLC40A1 SLC46A2 SLC47A2 SLC5A10 SLC66A1 SLC6A12 SLC7A7 SLC7A8 SLC8A1 SLC8B1 SMAP2 SMIM19 SNTB1 SNUPN SNX18 SNX2 SOCS1 SOD2 SORD SOX8 SP140 SP4 SPATS2L SPON2 SPP1 SPRED1 SPRED2 SRD5A2 SRRM1 SRXN1 ST3GAL2 ST6GALNAC2 STARD8 STARD9 STAT1 STAT5A STAT5B STEAP4 STRADA STRIP2 STX11 STX2 SUN1 SUV39H1 SYDE1 SYT2 SYTL1 TAB1 TAB3 TAF5L TAP1 TASP1 TAX1BP1 TBC1D10C TBC1D23 TCAIM TCEA1 TCF7L2 TCP11L1 TEK TELO2 TENM4 TENT5A TENT5B TERB1 TFEC TFPI TGFA TGFBI TGM3 THBD THBS1 TIAM1 TIFAB TIMP1 TIMP2 TIPE1 TLK2 TLL1 TLN1 TLR2 TLR3 TM6SF2 TMEM121 TMEM130 TMEM144 TMEM14A TMEM150C TMEM17 TMEM171 TMEM176B TMEM59 TMEM74 TMPRSS4 TMTC2 TNF TNFAIP2 TNFAIP3 TNFAIP6 TNFRSF21 TNFRSF4 TNFSF15 TNFSF8 TNIP1 TNN TOM1L1 TOR1AIP1 TP53I13 TRAF4 TRARG1 TREH TREM2 TRIM10 TRIM32 TRIM37 TRIM56 TRIP12 TRMT11 TRPM4 TRPV5 TSC22D3 TSKU TSPAN10 TSPAN13 TSPAN5 TTC17 TTC36 TTC9C TUBA1B TUBB TULP3 TWIST1 TXNDC16 TXNRD1 UBA1 UBAP2 UBE3B UBTD2 ULK3 UNC45B UNC93A UPB1 UPP1 UROS USP48 USP54 VCAM1 VCAN VDR VILL WASHC5 WDR41 WNK1 WNT5A WSB1 WWC3 XDH XG XKR5 YBX2 YIF1A YLPM1 YTHDF3 ZBTB14 ZBTB24 ZC3H12A ZDHHC8 ZEB2 ZFAND2A ZFP92 ZFR2 ZMYND10 ZMYND15 ZNF106 ZNF250 ZNF304 ZNF341 ZNF358 ZNF451 ZNF48 ZNF518B ZNF583 ZNF674 ZNF697 ZNF710 ZNF74 ZNF821 ZNF827 ZSCAN10
Column: sj-xlsx-4-ini-10.1177_1753425920983869.xlsx-Sheet1-Unnamed_2
Caption: sj-xlsx-4-ini-10.1177_1753425920983869 - Supplemental material for Construction and analysis for dys-regulated lncRNAs and mRNAs in LPS-induced porcine PBMCs  Click here for additional data file

Genes (82): AACS ABHD17C AFMID ARNT2 ATRX BICDL2 BIRC5 BRI3BP CCDC88C CCT3 CEMIP CHST11 CITED4 CLDN6 CLDN9 CTPS1 CXCL2 CXCL8 CYP2E1 CYSLTR2 DCHS1 DGLUCY DHX37 ELOB ETV6 FLYWCH1 FLYWCH2 GLMP GPR68 HCFC1R1 HES1 HSPA13 IFRD1 ILK ITGB2 KCNQ4 KREMEN2 LSMEM1 MAGT1 MEF2D MRPL17 MTHFD2L NAAA PAQR4 PDLIM1 PGS1 PKMYT1 PPBP PPEF2 PRSS21 PRSS33 PRSS41 PTTG1IP RASSF6 RHBG RPS6KA5 RRP8 SAMSN1 SCARB1 SLFNL1 SLX9 SNTB1 SPIN3 SRRM2 SUMO3 SYCE1 SYNGR2 TAF10 THOC6 TK1 TMEM235 TMEM79 TMTC2 TNFRSF12A TPP1 TRIM10 TRIM15 TRIM26 TSPEAR UBE2G2 USO1 ZEB2
Column: sj-xlsx-5-ini-10.1177_1753425920983869.xlsx-Sheet1-Unnamed_3
Caption: sj-xlsx-5-ini-10.1177_1753425920983869 - Supplemental material for Construction and analysis for dys-regulated lncRNAs and mRNAs in LPS-induced porcine PBMCs  Click here for additional data file

Paper: PMC7882806
